Paper: PMC7445406
Gene lists read by software from the paper's tables and supplementary files (Rummagene). Names were converted to human gene symbols, whatever the organism studied; row order is not kept.

Column: CPR-53-e12861-s009.xlsx-TABLE_S1-Supplementary_Table_S1_Overall_survival-related_RNA_processing_genes
Caption: 774 RPGs and identified 127 genes that were associated with CRC patient OS (Table **S1**)  Table S1‐S4  Click here for additional data file
Genes (127): AARS1, AARS2, ACIN1, ADARB1, AHCYL1, AHNAK2, AKAP8L, ALKBH1, ALKBH5, CACTIN, CCNB1, CDK9, CELF1, CLK1, CLK2, CLK3, CLP1, CSDC2, DDX24, DDX41, DDX46, DDX54, DHX15, DHX38, DHX40, DIMT1, EIF4A3, ELP6, ERCC2, ERCC3, ERI1, FARS2, FASTK, GRSF1, HABP4, HENMT1, HSF1, INTS1, INTS10, INTS3, ISG20, IWS1, KRI1, LSM2, LSM3, METTL25B, MTFMT, NCOR2, NHP2, NOL11, NOL3, NOP14, NSUN5, NSUN6, NUDT21, PCBP1, PDE12, PELP1, PHF5A, PHRF1, POLR2A, POLR2J, PPARGC1A, PPIH, PPIL1, PPP1R9B, PPP2R1A, PRKACA, PRPF31, PRPF38A, PRPF40B, RBM10, RBM17, RBM19, RBM3, RBM7, RBMS1, REXO4, RIOK2, RNF113A, RP9, RPP14, RPRD1A, RPS14, RTCB, SAFB2, SART1, SCAF1, SEPHS1, SF3A2, SF3B4, SFPQ, SFSWAP, SHQ1, SLBP, SLX9, SMAD2, SNIP1, SNRNP25, SNRNP40, SRPK1, SRSF1, SRSF3, SUGP1, SUPT6H, TERT, TFB1M, TFB2M, TGFB1, THG1L, THOC7, TRA2B, TRDMT1, TRMT10C, TRMT61B, TRNT1, TSR2, TUT1, UPF3B, UTP18, WDR74, WDR83, XAB2, XRN2, YBX1, ZC3H3, ZMPSTE24

Column: CPR-53-e12861-s009.xlsx-TABLE_S2-Supplementary_Table_S2_Differentially_expressed_RNA_processing_genes_between_two_quartile_risk_groups
Caption: 774 RPGs and identified 127 genes that were associated with CRC patient OS (Table **S1**)  Table S1‐S4  Click here for additional data file
Genes (36): ADARB1, AHNAK, AHNAK2, BMP4, C1QBP, CCNB1, CSDC2, FBLL1, HENMT1, ISG20, LSM3, MRPL1, NCOR2, NOVA2, PABPC1L, PPARGC1A, PPIH, PPIL1, PRX, QKI, RBM11, RBM38, RBMS1, RPF1, SHQ1, SLBP, SNRPN, SRPK3, TERT, TFB2M, TGFB1, THOC7, TMTC1, TRMT10C, TRUB1, UTP18

Column: CPR-53-e12861-s009.xlsx-TABLE_S3-Unnamed_1
Caption: 774 RPGs and identified 127 genes that were associated with CRC patient OS (Table **S1**)  Table S1‐S4  Click here for additional data file
Genes (650): AACS, AAMDC, ABCB8, ABCB9, ABCD4, ABCE1, ABI1, ABR, ABTB1, ACACA, ACAN, ACOT7, ACOT9, ACP1, ACSL1, ACTR10, ACTR6, ADAM15, ADI1, AFDN, AFMID, AHCYL1, AHCYL2, AIFM1, AIG1, AIMP1, AKIP1, ALDH3A2, ALG10, ALG10B, ANGPT2, AP1B1, AQP1, ARFGAP1, ARFIP2, ARGLU1, ARHGAP27, ARHGEF1, ARHGEF11, ARHGEF16, ARRB2, ASNS, ASPSCR1, ASTN2, ATAD3A, ATF7, ATG12, ATG4B, ATP2C1, ATP5MF, ATP6V1D, AUH, B9D1, BAD, BCAR3, BCAT2, BCKDHA, BCL2L14, BCLAF1, BICDL2, BIN3, BLCAP, BRF1, C19orf25, C1QTNF1, C1orf159, C1orf198, C20orf96, C4BPB, C4orf33, CABIN1, CACNB3, CALCOCO2, CALD1, CAMKK2, CAPN12, CAPN2, CARD19, CASK, CASP1, CAST, CCDC124, CCDC14, CCDC144A, CCDC32, CCDC57, CCDC7, CCDC92, CCNB1IP1, CCSER2, CCT3, CD44, CD58, CDC37, CDCA3, CDCA7, CDIP1, CDK2, CENPK, CENPP, CENPT, CEP76, CETN3, CGGBP1, CHD2, CHN2, CHORDC1, CIB2, CIBAR1, CISD2, CKMT1B, CLCN3, CLDN11, CLPP, CLSTN1, CLYBL, CNOT10, CNOT2, CNOT9, COA1, COA3, COA5, COCH, COMMD4, COMMD7, CPSF4, CRCP, CREB3L2, CREBRF, CRYZL1, CS, CSNK1G3, CTNND1, CTTN, CUX1, CYB561A3, CYP3A5, CYP4F12, DAZAP1, DCAF6, DCTN6, DDB1, DDX19B, DDX20, DDX39A, DDX41, DDX59, DECR2, DEF8, DENND2A, DENND2B, DGAT1, DGKZ, DGUOK, DHRS4L2, DIP2A, DLD, DNAAF4, DNAAF5, DNAJA3, DNAJC2, DPH2, DPP9, DRC8, DRG2, DTWD1, DUSP10, DUSP11, DYNC2LI1, DYNLT2B, DYNLT3, E2F5, ECHDC2, ECT2, EDA, EEF1D, EIF2A, EIF2B1, EIF5, ELAC1, ELF3, ELP4, EMSY, ENOSF1, ENSA, EOLA1, EPB41L1, EPB41L2, EPB41L5, EPS8L2, ERGIC3, ERICH1, ESCO2, ETFA, EXOC3, EXOC7, EXOSC10, EXOSC3, EZH2, FAIM, FAM156B, FAM193A, FAM76A, FANCD2, FBXL12, FBXL22, FBXW7, FCSK, FDFT1, FDPS, FEZ2, FGFR1, FHIT, FHL2, FIS1, FKBP3, FLAD1, FOXRED1, FSAF1, FXN, GALK2, GALNT7, GCDH, GEMIN2, GEMIN4, GGT1, GINS4, GLOD4, GLRX, GORASP1, GPR35, GRK4, GSS, GTF2A1, GTF2A2, GTF2H1, GTF2IRD2, GTPBP3, GUK1, H3-3A, HAUS1, HBS1L, HDAC7, HERC4, HEXB, HMBS, HMG20B, HNRNPC, HNRNPLL, HOMEZ, HOOK2, HYAL2, IAH1, IER3IP1, IFFO1, IFT172, IFT25, IFT43, IK, IL13RA1, ILK, IMPA1, INO80C, INPP5B, INPP5F, INPPL1, INTS11, IPO11, IPO13, IQCK, ISG20, IST1, ISY1, JKAMP, JMJD6, JMJD7, KAT5, KDM2B, KDM3A, KIAA0930, KIF20B, KIF4A, KLC2, KLHDC4, KPNA1, L3MBTL2, LCLAT1, LHPP, LIMA1, LIMK2, LIMS1, LLGL2, LMBR1, LMF1, LMO7, LONRF1, LRRC36, LRRFIP1, LRRFIP2, LSM12, LTA4H, LUC7L3, LYNX1, LYRM1, MAGT1, MAP3K4, MAP3K8, MAPRE2, MARCHF3, MARK3, MBTD1, MCCC1, MCFD2, MCM7, MED17, MEST, MIB2, MICOS13, MKNK1, MKS1, MLKL, MMAB, MND1, MROH1, MRPL21, MRPL42, MRPL43, MRPL45, MRPL48, MRS2, MSL3, MTA2, MTA3, MTFR1L, MTO1, MUC20, MUTYH, MVK, MXD1, MXD3, MYB, MYL5, MYLK, MYO18A, MYO19, NAA35, NAGK, NBPF1, NBPF10, NCAM1, NDRG2, NDUFA3, NDUFA7, NDUFAF1, NDUFS2, NECTIN3, NEDD9, NEIL3, NEK2, NFS1, NFYA, NKIRAS2, NPEPPS, NPHP1, NPLOC4, NPRL2, NR2F2, NSD1, NSL1, NSMAF, NSMCE4A, NSMF, NSUN4, NT5DC2, NUCB2, NUDT1, NUDT16L1, NUDT5, NUP43, NUP88, OAZ3, OBSCN, OFD1, OGFR, OPA3, OSBPL1A, P4HTM, PACRGL, PATJ, PCNP, PCNX4, PCSK7, PDCD4, PDE4D, PDHA1, PGCKA1, PHLDB1, PHYKPL, PI4K2B, PIGQ, PKN2, PKP2, PLEKHA1, PLEKHA5, PLEKHG6, PLEKHS1, PLPP7, PMAIP1, PMS1, PODNL1, PODXL, POFUT2, POLR1C, POLR2F, POLR3H, POMGNT1, POMT1, PON2, POSTN, PPFIBP2, PPIP5K2, PPM1N, PPP1CC, PPP1R1B, PRICKLE3, PRKACB, PRRG1, PRXL2A, PSMC5, PSME3, PTCH2, PTGR1, PTK2B, PTPA, PTPRE, PXMP2, PXN, RAB15, RAB23, RAB3IP, RABL2B, RANBP1, RANBP10, RANBP3, RASSF7, RBM25, RBM3, RBM7, RCBTB1, RCC2, RCE1, RDH13, RER1, RFX5, RFX7, RGS3, RHBDF1, RHBDL2, RMDN1, RMDN2, RNF121, RNF130, RNF4, RNGTT, RPAIN, RPE, RPGR, RPL21, RPL28, RPL34, RPP38, RPS27L, RPS6KA1, RSAD1, RTKN2, RUMY1, RUNX2, RUSC1, RUVBL2, SAA2, SAR1B, SCAF11, SCNN1A, SDAD1, SDSL, SEC16A, SEC23A, SEPTIN9, SERPINB6, SETD4, SETD9, SFXN2, SGK2, SH3BP1, SIMC1, SIPA1L1, SIRPB1, SIRT2, SIRT3, SIRT5, SKA2, SLC12A9, SLC16A1, SLC22A23, SLC25A26, SLC35A2, SLC35A5, SLC35D1, SLC43A1, SLC44A2, SLC48A1, SLC66A2, SLC6A7, SLC6A8, SLCO4A1, SLF2, SLMAP, SMCO4, SMPD1, SMPD4, SNAP23, SNAP47, SNRNP200, SNRNP70, SNX11, SON, SP140L, SPAG9, SPATA20, SPG21, SPOP, SREBF1, SRI, SRRM1, SRRT, SRSF1, SRSF3, SRSF7, SSB, ST3GAL4, ST6GALNAC1, STARD3, STRA6, STXBP6, SUGP1, SULT2B1, SUMO3, SVIL, SYNE2, SYTL1, SYTL2, TACC1, TAOK3, TARDBP, TBC1D10A, TBC1D17, TBC1D22A, TBC1D8B, TBC1D9B, TBL2, TBXAS1, TDP2, TEDC1, TEX30, TFEB, THADA, THAP5, THAP6, THOC5, TIAL1, TIMCC, TIPRL, TM2D1, TM2D3, TMEM126B, TMEM154, TMEM161B, TMEM176B, TMEM223, TMEM59, TMEM63A, TMUB2, TMX2, TNPO2, TPM1, TRA2A, TRAF4, TRIM14, TRIR, TRMT11, TRMU, TRNT1, TSC22D1, TSEN34, TTC23, TTC31, TTYH3, TUBB3, TUBGCP2, TWSG1, TXNL4A, UBALD1, UBE2D3, UBE2Z, UBP1, UBR4, UCHL5, UEVLD, UGGT2, UGT1A1, UGT1A6, ULK3, UMPS, UNC119, UPP1, USE1, USP4, VCL, VEGFA, VIL1, VPS16, VPS28, WBP1L, WDR55, WDR75, YAF2, ZCCHC9, ZFAND4, ZFP30, ZNF124, ZNF20, ZNF215, ZNF226, ZNF233, ZNF283, ZNF410, ZNF430, ZNF506, ZNF511, ZNF630, ZNF675, ZNF7, ZNF724, ZNF76, ZNF765, ZNF772, ZNF816, ZNF846, ZNRF1, ZYX

Column: CPR-53-e12861-s009.xlsx-TABLE_S4-Unnamed_1
Caption: 774 RPGs and identified 127 genes that were associated with CRC patient OS (Table **S1**)  Table S1‐S4  Click here for additional data file
Genes (25): ADARB1, AHNAK, AHNAK2, C1QBP, CCNB1, CSDC2, LSM3, MRPL1, NCOR2, NOVA2, PABPC1L, PPIH, PRX, QKI, RBMS1, RPF1, SHQ1, SLBP, TFB2M, TGFB1, THOC7, TMTC1, TRMT10C, TRUB1, UTP18

Column: CPR-53-e12861-s009.xlsx-TABLE_S4-Unnamed_2
Caption: 774 RPGs and identified 127 genes that were associated with CRC patient OS (Table **S1**)  Table S1‐S4  Click here for additional data file
Genes (154): ABCD4, ABI1, ACACA, ACOT9, AFDN, AIG1, AIMP1, AP1B1, ARFGAP1, ARHGEF11, ASPSCR1, ATF7, ATG4B, BAD, BCAT2, C4orf33, CALD1, CAMKK2, CARD19, CAST, CCDC144A, CCSER2, CD44, CD58, CDC37, CEP76, CHD2, CLDN11, CLSTN1, COA1, CREB3L2, CSNK1G3, CTNND1, CYP4F12, DCAF6, DCTN6, DGAT1, DGKZ, DLD, DRC8, DRG2, DUSP11, EIF2B1, ELP4, EMSY, EPS8L2, ESCO2, EXOC3, EXOC7, EXOSC10, FAIM, FLAD1, FXN, GINS4, GPR35, GSS, HAUS1, HERC4, HEXB, IER3IP1, IL13RA1, INO80C, INPP5F, INTS11, IPO11, KIF20B, LIMA1, LIMK2, LIMS1, LRRC36, LRRFIP1, LRRFIP2, MARK3, MCM7, MMAB, MRPL21, MRPL43, MRPL48, MSL3, MYO18A, NAGK, NCAM1, NDUFS2, NECTIN3, NEK2, NFYA, NPHP1, NPRL2, NR2F2, NSL1, NUP43, P4HTM, PATJ, PHLDB1, PLEKHA1, PODNL1, POFUT2, POLR1C, POMGNT1, PPIP5K2, PRICKLE3, PRRG1, PXMP2, RANBP1, RANBP10, RBM3, RCBTB1, RER1, RFX7, RHBDF1, RNF130, RPAIN, RPL34, RPP38, RPS6KA1, RUMY1, RUSC1, SEC16A, SERPINB6, SETD4, SGK2, SIMC1, SLC22A23, SLC25A26, SLC35A2, SLC44A2, SLCO4A1, SLMAP, SNRNP70, SPAG9, SRSF1, SRSF3, SSB, SVIL, SYTL1, SYTL2, TACC1, THAP6, THOC5, TIAL1, TM2D1, TMEM176B, TMEM223, TMEM63A, TRIR, TRNT1, TSC22D1, UBALD1, UCHL5, VCL, VPS28, WBP1L, ZNF675, ZNF7
